Paper: PMC4580625 (part 16 of 22)
Source: Rummagene, which extracts columns of genes from supplementary tables. Genes are given as human symbols even where the study used another organism, and not in the table's order.

Column: pone.0138726.s006.xlsx-random_modules-rand_136
Genes (63): NDUFAF3 NCCRP1 DNMT3L LATS1 MT-ND5 LSM6 RBM7 JAML ITPRIPL1 MVB12A SFXN1 KRTAP2-3 CEP63 COL6A6 BLOC1S1 LSM11 SLC30A7 OR11A1 TSPY10 CCK RABEPK ASB18 ANO1 FAM131C CCL14 MCCD1 ARFGEF1 LONRF2 CEP250 PLAAT5 PLIN1 DDX21 OGDH CLPX DLEU7 AATF ARHGEF6 TTC6 MYH1 SHBG CFAP43 ADGRG5 SLC5A3 CTC1 OTOP2 GIMAP8 SH2D1B TMEM239 FBLN7 ERBIN ZBTB12 ZNF639 ACBD3 VASN CST2 BAD HEXD NAGPA MLLT3 LETMD1 SOCS3 SVIL ZNF765

Column: pone.0138726.s006.xlsx-random_modules-rand_137
Genes (60): WWC2 C16orf54 TRMT5 RBP7 ACBD7 TRIM26 DSCC1 TPM2 TACR1 IER3 HMG20B SCGB1C1 TSSK4 CEBPE KATNIP PHF23 SYT8 KXD1 MAL HMOX1 C1QTNF4 MDC1 DCUN1D1 CIROZ TMEM25 CLTCL1 EML2 KIAA0319L FASTKD4 TIFA OR14J1 PMS1 GH2 TPRN NAPA ANKZF1 ARSA BEST3 CCNDBP1 PRH2 FKBP10 BRICD5 POFUT2 CCDC122 TCF19 SLC6A3 TUBB8 ITIH2 PFDN6 TMEM132A PDX1 DNPEP EDN3 TMEM69 MSH5 LST1 NME7 ANKHD1 CYLC1 NOL12

Column: pone.0138726.s006.xlsx-random_modules-rand_138
Genes (68): LRMDA AP2M1 DEF6 GRHPR ZNF718 TRIM31 PPP2CB AFDN FOXE3 CCDC87 TLCD2 SPINK7 IQCC GAS7 ZSWIM3 KRTAP23-1 SLC39A11 SNX20 SLC7A1 SLC32A1 AIFM3 KRTAP5-2 DKC1 ITGA10 LGI1 GPX4 SLC17A9 DYNC2H1 APOC3 GFPT1 ZDHHC23 GPR68 RFC5 ZNF624 GPC3 PITPNC1 NHERF1 MAFA DAZ4 CERS3 MAMDC4 SLC22A23 CENPI GATA3 TLE4 LSMEM1 OSBPL7 DNAJC8 N4BP2L1 MYH1 LILRA2 CACNA1D GCH1 SERPINI2 TMEM132E ARL1 RBMY1B OR1L6 MT-ND4L WBP2 KHDC4 BLZF1 CRYAB DUSP18 ODAD3 HPS6 KCNK5 TOMM20

Column: pone.0138726.s006.xlsx-random_modules-rand_139
Genes (67): C1R IRF6 BHLHA15 F2RL1 SIPA1 RNF26 NKX6-1 SSTR3 GLIPR1 ZFP2 JCAD ARHGEF1 HLA-E CLSTN2 MICA HJV RELB AKAP4 GRHL2 MEP1B UCK2 CT83 CFHR5 IGSF5 SMARCE1 ABCF1 ALMS1 IL19 EAF2 CUX1 FARSB ZNF724 LRRK2 SLC4A11 MAN2A2 MYCBPAP GPM6A HCK HOATZ CNOT3 PNMA1 CGA BRD2 AGBL1 CRYAB PSMA7 TOP1MT HUS1B GRIA2 KRTAP19-4 HPF1 SLC44A4 DNAH8 PLXND1 SCGB3A1 HACD1 SNTB2 RAB21 PACC1 UGGT1 MIOX RNF19B KRTAP5-7 ZNF512B C3orf62 LMLN LGMN

Column: pone.0138726.s006.xlsx-random_modules-rand_140
Genes (64): RAB6A RND1 BSG FUCA2 TMEM233 KRTAP26-1 PCP2 KRTAP5-10 VIP THAP1 RAB14 PYGB SLC46A3 ISCA1 PRICKLE3 CGN CCNO GPAM PAQR9 IDH1 TLL1 PTPRN2 IRS4 CA9 TMED6 ALLC GPAT2 TM4SF18 ATP2A3 RBM26 F3 ANLN ZFP90 TCEAL3 L3MBTL1 TEX15 KIF14 PAGE5 WIZ NEK11 ZNF534 DENND1B CTSV OVCA2 CDO1 HSBP1 OR1M1 OR2B3 TMEM192 RNF181 XKR6 RNF157 RPS27L PNRC2 GNG13 ATP5MC1 DIPK2B ZNF655 NBPF14 YEATS4 CSTL1 PABIR3 STXBP2 CHRNA2

Column: pone.0138726.s006.xlsx-random_modules-rand_141
Genes (64): POLR3F CCNQ ULK2 RASSF1 TLR4 PRDM8 CCDC47 RPL28 IP6K1 CCNG1 CBX6 PCNX1 GLB1L3 CACUL1 NDUFS6 DEFB112 UBXN4 PJA2 TNFSF10 SLC22A5 ZNF384 TRAPPC3L LEPR DNAJB14 DNAJC16 PTGES2 CDIPT MTNR1B PPP1R18 BTBD1 CFAP44 C17orf58 AOC3 RNF187 TSSK6 NFKBIE RPS7 PHKB PPIP5K2 HIF3A IRF2BP1 TRIM43B OR2C1 OR5AC2 CCDC3 NCOR2 TIMM10B C4A USP36 MED13L CYP51A1 OR1F1 CTAG1B GCNT3 GRP ZNF536 CCL18 CCHCR1 KLK10 OFD1 ACTR10 GDF7 ZNF324 PRPS1L1

Column: pone.0138726.s006.xlsx-random_modules-rand_142
Genes (60): LCOR C1D ADORA2B ITPA DEGS1 RAP2B SLC46A1 RPTOR PLD3 CD96 AOC3 CD74 OR56A3 BPI TUBB8 A1BG JAZF1 NARF OVCH1 MAGEA2 ZNF816 SERPINB5 HMBS NDUFAF4 PNLIP DCD SCAF4 MC1R SSX2B PRORP CCDC120 COQ6 ZDHHC13 NRIP3 POPDC1 HTR7 SH2B3 TFAP2A PDGFA DNAAF11 ZIC2 BRS3 PRR18 MRTO4 AJAP1 CBL ITSN2 NEUROG3 RAB27B NCK1 MDC1 VSIR ALPL PLD4 DMRTC1B GAST FLVCR2 ZNF777 PDE9A SORT1

Column: pone.0138726.s006.xlsx-random_modules-rand_143
Genes (66): FKBP10 ABL1 SENP2 BOLA1 B2M RBM17 OR9A4 NPRL2 TAP2 DNAH8 GUF1 UGT2B11 TAS2R43 PRSS48 LRRC75A C2orf69 BICD2 RGN ATP5F1B VN1R5 HLA-DPB1 ZNF593 HLA-G KHK CBX2 PDE3B ARFRP1 CLIP2 FN3KRP JMJD6 IRS4 CHPF ADAP1 PPA1 DOCK7 KANK1 TEKTIP1 SHISA5 SEMA6D CFAP410 COX7A2 INSYN1 CLIC6 ZNF311 ANGPTL5 TESK2 LHB ALAS2 ISY1 CIDEB HOXD12 APOM WNK3 PRLR PSMC6 IER3 LRRN3 CRTC2 ATXN3 REST OR2J2 FCGR2C CRAMP1 CLNS1A DALRD3 ACVR1B

Column: pone.0138726.s006.xlsx-random_modules-rand_144
Genes (69): REEP6 SOX5 MIGA2 CYP21A2 CYP17A1 SPC25 CLCN1 ARID5B CACNA2D4 ORMDL2 CDH26 TIGD5 GTF2H4 GGACT TLE2 KRTAP27-1 TMED10 PELI2 EDARADD ZDHHC3 DHRS9 SLC25A17 HLA-C GOPC DPP10 STAMBP SMCP LHFPL1 PHYHD1 CYLD OR10V1 GRB7 TTLL8 SPATA31G1 CXCL11 SPINDOC MCM10 KRT33B IL7 RFWD3 FAM229B ZNF778 SYT4 DPH6 CYP2C8 C22orf39 TDRD10 RGPD6 PBX2 APOE SART3 FOXRED1 RUVBL1 SPRR2D CHST14 G0S2 NAGLU SLC35F3 ADAM29 TUBB ADCY1 NGFR SOHLH1 TMEM150B DDX39A DKK2 RNF39 SPATA31A1 GAPDH

Column: pone.0138726.s006.xlsx-random_modules-rand_145
Genes (76): BHLHE23 CDH23 OPRD1 SPANXN2 C12orf43 TINAG ABO CAMK2D HUS1 PLAA MAVS TRIP13 TCP11 MDGA2 OR5D13 SULF2 DYRK3 ATP8B2 TMEM62 PATZ1 GLRA2 FAM13A SLAMF8 CLIC1 ADAMTSL2 TARS3 CLEC1A SCYL3 IGFBP5 CLCN1 FAM149B1 CSNK2B NELL2 TLCD3A RHOBTB2 USP39 SH2D7 RPGR C1orf167 EXOC6 OR51I1 VRK3 DLX3 API5 GARIN5A TMEM115 TUBB YPEL4 SLC7A5 SPSB3 ALS2 HOXC8 CGB2 ABCF1 NLRP14 TAS1R1 ZNF195 POM121 KRABD5 MAL2 ARFGAP3 SERPINB9 C1GALT1 CTRB2 TRPC5 HDAC4 KLF7 TRABD2B FDX2 ZNF713 RPA1 IL17B TPD52L2 PRKG1 RAE1 GALNS

Column: pone.0138726.s006.xlsx-random_modules-rand_146
Genes (64): COL4A5 TTC19 KRTAP12-2 OBP2A DDX5 ANKFY1 IYD ARL2BP ARPC1A OTUB2 DGKB FLOT1 ADAMTS20 OR2M7 RRAGC PGAP2 GUCY1A1 STMN1 ZYG11A CHRM2 H2AC11 CD38 STEAP1B PLA2G4B LEPROT KCNJ12 ADAMTSL1 ZNF133 EPHA4 PXYLP1 MGME1 CYP26A1 DBR1 GDPD4 MT-ND3 RXRA ELOVL7 TFPI2 WDR72 FCHO1 SMAGP TUBA1B TRPV2 SLC17A2 RAP1B ZNF845 GM2A RNF170 LMBRD1 HELT MAGOH IFT52 PGK1 ANKMY2 BICC1 FLVCR1 USP50 ATG4C TMSB15A YY1AP1 ZNF831 CTXN2 MAGEA9 BET1

Column: pone.0138726.s006.xlsx-random_modules-rand_147
Genes (65): HES6 ITIH1 NXPE4 C10orf53 LST1 TAS2R50 KIR3DL1 ANKRD46 PSMB6 ZNF574 MAN2A1 SP9 RPL19 LYZL1 LPL IRAG2 RMND5B C5orf22 ATP5MF-PTCD1 DNAJB4 OSCAR LEP CAD KRTAP6-3 CFI MYO18B BLOC1S2 FAR1 CCDC169-SOHLH2 SRPRA LOC102724971 SYT15 FREM2 TTC3 MYC ZNF512B RFXANK TFPT CCDC144A MACIR MAD1L1 CD58 NAA25 TNF ACOD1 DLL3 HCFC1 KCNB2 ACCSL CHAF1A KATNBL1 YKT6 REPS2 CYP2R1 OR52E8 H4C14 HSBP1L1 PSG1 MACROD2 NAGPA TP53INP1 BRICD5 RPS4Y2 IGFBP2 DENND10

Column: pone.0138726.s006.xlsx-random_modules-rand_148
Genes (74): TCAP FBXO44 KIF7 CDK15 H3C15 ERICH1 CNOT8 PSORS1C1 OAS2 DKK2 SPG7 STEEP1 BCKDHA OR11A1 B2M TNF CLEC16A LAGE3 LY6G5C RFLNB FUT4 SFTA2 GMPR2 PTGR2 ZNF684 CXorf49 PBX2 PLP1 LRRC75A S100A7 DDX4 SURF2 CYP20A1 TAPBP TM4SF1 TFDP3 NAPRT GPR148 ERVFRD-1 ULK3 GPRC5D TOP1 RAET1G MLEC IL37 OR4X1 AXDND1 AIRIM NAIF1 SRRM1 SCAPER LRRIQ3 PNPLA5 TMEM167B BCL7A VSIG1 DNAH2 CCDC163 SDC4 EPYC FER1L6 BTG2 MRC2 ABHD6 LDHAL6B PGPEP1 DDX5 EMP2 NUCB1 TCF19 THBS4 GON7 AUP1 AGAP9

Column: pone.0138726.s006.xlsx-random_modules-rand_149
Genes (71): CLPTM1L CASR ANKRD53 OR5B12 EFNA3 ATPAF2 GGT1 CD300LF NACAD AGAP5 UCK2 AGPS LDLRAP1 ZCCHC7 RECK TAC1 KATNAL1 POM121 B3GNT4 ERMN NDUFAF3 PFDN5 MPHOSPH9 ETV1 FGGY CARMIL3 SDCCAG8 OR2J2 RFLNB TPGS2 NSMCE1 WDFY2 ARV1 RFTN1 TMEM97 CYTL1 GPRC5A PPT2 SLC39A11 MRPS11 YWHAQ MICOS13 ZNF318 NCKAP5L SLC16A6 TRIM40 ENGASE GET4 COX7B SUCLG2 ARFIP2 ATAD3B CYP2E1 GIMAP7 CNP ECHDC1 PNLIPRP1 POLR1H SRP9 AMY1B TNS3 ANKHD1-EIF4EBP3 CRABP2 HRK KCNJ11 ANKMY2 TTC9B OSGIN2 NDUFA11 FNBP4 CATSPER3

Column: pone.0138726.s006.xlsx-random_modules-rand_150
Genes (61): AMFR RAP2B DDI2 RUVBL1 DUSP2 IRX5 PRPF31 NOS1AP TDRKH HAUS5 EIF3F HLA-DQB3 PDC MAK ITIH3 NINJ1 TRIM6-TRIM34 ZNF76 SLC26A11 CHCHD3 DPP4 PRDX1 ARIH2 AMZ2 HLA-DQA1 CBR4 ZNF43 CASQ1 BRF2 CCDC166 TBC1D13 MCCD1 TMEM207 CT45A6 DSTN GUCA1A MAPKAPK2 MYT1 OR6J1 NSD2 TP53TG5 DEFB123 H2BC12L MED26 GNL1 NEURL2 SPMIP2 SAMD5 SS18L1 CDYL2 CD68 UBE2J2 ZNF41 PDE4D CEP89 SPATA31G1 MVP KCNE1 SLC25A19 NAALADL2 H2BC21

Column: pone.0138726.s006.xlsx-random_modules-rand_151
Genes (68): TRIM17 SYPL1 IZUMO1 HSF2 DXO MOB3A FGF23 SPDYE1 ALDH1B1 GTF2F2 FSD1 SLC52A3 P2RX5 POU2F1 FCHSD2 MFGE8 LRRC1 CNTN6 BCAR1 SACK1H RUSF1 DEFA3 SIRPB1 WHR1 OR1J1 TMBIM1 GPHA2 LPAR2 SP7 CKAP2L ARSK CLCA2 ZKSCAN7 HAUS4 PAK1IP1 ZNF232 SLC6A5 OR5D18 HNRNPR DTNB LLPH MAP4K4 SLC37A3 CDK2AP2 RPL31 TLE3 MYO15A TRIM64C FCGR3A CLSPN GABBR2 MBNL2 MROH1 RGMB IHH ASPA SULT1A1 MBD3 XRCC6 ARIH2 AQP2 LRIT2 FAM90A10 RBFOX1 ZNF677 PRSS38 ATAD1 OR13C5

Column: pone.0138726.s006.xlsx-random_modules-rand_152
Genes (60): FAM227B NTNG1 PTGS1 PLPP7 RNF148 CYB5R1 TFAP2E PARD3 PITX2 TMEM120A TMEM185A CELF4 LYPD8 TRAF6 EGFLAM PRSS41 SPPL2C OR10V1 MORC1 SCN2B PISD GPR37L1 CLDN4 SACK1G VSIG2 C11orf58 PLA2G2A TSPY4 BAK1 IL10RA CREB3 C6orf47 GALM MMP10 COMTD1 HLA-C DERL1 KBTBD13 ZMYND12 TSSK3 GPM6B ADAM23 IL9 IQCJ ZNF266 SVOP DNAJC5 ZBED2 ZC3H7B CPB2 KCP PDLIM4 LAMC1 SI ROR1 GP6 GNB4 C7orf25 FOXK1 KRT33A

Column: pone.0138726.s006.xlsx-random_modules-rand_153
Genes (60): NUP188 LIG3 CRK KCTD20 YEATS2 TARM1 FRMPD2 SLC4A9 OR2T33 TEKT4 MAGEC1 NUFIP1 MIOS ATP6AP1 BCDIN3D LKAAEAR1 RBMY1B NCBP2 MRPL50 ERN2 CLSTN2 ZSCAN9 UMODL1 POFUT1 TBC1D9B TSC22D4 BRD2 SMIM26 GTF3C6 PPP1R10 CHST11 ZNF710 NAIF1 OSTC CALCOCO2 MAGEA1 KLK6 CREB3L3 RNF152 GP6 P2RY13 PELP1 TMEM97 GMNC CLDN16 CD84 IL23R TAF12 RPUSD4 GSTM4 ALAS1 BPIFB1 STYXL1 HLA-DQA2 CDH4 MRAP S100A9 MRPS14 ZPR1 APOL3

Column: pone.0138726.s006.xlsx-random_modules-rand_154
Genes (59): DNASE2 CCP110 BRD2 ITGB7 DMWD CEP192 PHF1 SLC6A12 CDC16 MYOD1 HIGD2A BCL2L14 SSH2 PRR18 TCP11 NUDT4 FUT3 ARHGAP40 OR2H1 TREM1 G3BP2 OR10H4 KCNRG NTAN1 MTPN SPDYE8 LILRA6 IZUMO2 PDGFRL DDAH2 ZNF708 BOD1L2 ETNK1 SERPINE1 PGAM2 SRR UBE2K PI16 GH1 BTNL2 XPC METTL14 CFAP61 GFI1B GSPT2 PACRG GABRB1 XKR7 ZNF621 RBM41 TEKTIP1 MED9 RAB40C FBXL5 SGO2 ANXA2 FGF1 PCDHA11 JCAD

Column: pone.0138726.s006.xlsx-random_modules-rand_155
Genes (59): LIPH SMS REPS2 DNTTIP1 SLC2A4RG BHLHA15 TRIP12 HSPA1A EIF1 PTPRS LRP2BP ATP5PF HILPDA KIF18A CAMKK2 RIMBP3C RPL23 HBA2 CLDN7 GPR137 CDNF FREM3 TMEM106A SEC22B GRB14 CALR3 MRPL45 MAGEA6 NMRK1 IP6K2 ZNF674 ZNF223 BLTP1 RIOK3 STARD9 HRG WDR26 P4HA3 CLEC9A ATXN1 GRHL2 PRTG LSM11 FCGR3B HPCAL4 PIN1 THBS4 FBXW7 UNC5B FAM20B SERP1 COL18A1 TNFSF18 CGA CTDSPL2 DUS3L FNBP4 GPATCH8 METTL25B

Column: pone.0138726.s006.xlsx-random_modules-rand_156
Genes (74): CANX KLHL25 DNAJC28 PTPRF PLSCR4 DGKD HACD4 SOD2 AKR7L RCAN2 RAP2A DIRAS3 FBXL13 DNAJB5 DCAF12L1 PRR33 HLA-A COL6A2 FAF1 MFGE8 MYO19 NPY2R EPHA5 ULK4 SYT5 FRAT2 CALB1 ISCA1 MYDGF ZNF667 PRR20A RAC1 DEFB1 RD3L TMEM254 CORIN RLF CNN3 SPINT4 TAOK2 SPATA18 PPIAL4E ZSCAN4 CDK16 KLHDC4 TOR1AIP1 LYRM2 ZNF431 MSTO1 AARS2 MRPS35 DCAF8L2 SMIM35 STAG2 IMMP2L PSORS1C2 BCL2L2 OR6K3 PFN4 SPINK5 JUND RPL18A FRG1 PGRMC2 ANKS6 DEGS1 KLRK1 PRAMEF4 FICD CHRNA7 PYROXD2 TMEM170A RARS2 LILRB1

Column: pone.0138726.s006.xlsx-random_modules-rand_157
Genes (61): RRP15 NRK TRPC4 ZNF469 HNRNPA3 CLEC18C EML5 LUC7L3 AHCY SNAPC1 DRC5 MRC1 HDGFL1 OSR2 RHBDD3 C20orf141 VIP KRTAP4-5 CPA2 EPYC SHBG BIN1 PRRC1 RIF1 PCGF1 DISP2 NEFL TARM1 GPSM2 HAUS3 INPP5A NPHP4 PTDSS1 ANKRD53 COMMD7 KRTAP19-3 ATF2 ZNF341 APOBEC3D TBX19 RAB40AL CSDE1 HLA-DOA SSTR4 NOL9 AGAP4 SCN8A TMC2 ATP6V0D2 CD164L2 CFAP43 TMEM81 DENR SIDT2 DEFB136 PYGM C8orf58 DPP4 WDR97 TMEM238L NCKAP5

Column: pone.0138726.s006.xlsx-random_modules-rand_158
Genes (62): GC TESK2 CBX4 OR6Y1 OR4Q3 PTCD2 TAOK1 C5orf15 INSIG1 PALD1 TMUB2 FEZF1 TRAP1 GBP4 NUP160 H4C8 OMA1 ZFP82 AP1AR MRPS18C LRRC56 GLOD5 HSBP1L1 CNOT6L LRIG3 UNC45B MRPL14 CGNL1 VGF AFF2 SYCE3 OXTR LNPK MALSU1 PPP1R10 SIRPG CC2D2A DHPS SEC61A1 ADH1C MROH6 C17orf78 DAGLB TCIRG1 SLC22A14 OR5AU1 UBB TADA2A TMEM98 ZSCAN21 CASP8AP2 KLRF2 TRIML2 PLAA LPA SH3KBP1 UBD GRIN3A TAS2R13 TMC4 NUP62 SLC39A7

Column: pone.0138726.s006.xlsx-random_modules-rand_159
Genes (65): ZNF729 PARP10 RAB5IF KIF21B ABHD1 MSR1 HTR7 HLA-DPB1 TRIM59 OSCAR TMEM273 HNF1A PMCH SEC14L1 ZNF813 C11orf24 PROKR1 RRP15 RRS1 CNNM2 SYT2 IPO5 ZNF431 TPD52L1 PTK6 CPSF7 DEFB129 VARS1 OR5M11 TRIM52 ZNF391 LMTK2 CHM OAZ2 MIDEAS SAT1 KDELR3 ZBP1 VOPP1 COL5A3 DDX5 BPIFA3 TMEM88 GGA3 KIF14 HTR4 MRM1 ASAH2B CFAP61 DSG3 TSLIG3A ZNF248 HLA-DOB NCF4 PHYHIP RNF144B C4orf51 CYB5B BMPR2 HSPA1A MED30 ADGRD1 AGPAT1 PRDM1 FAM8A1

Column: pone.0138726.s006.xlsx-random_modules-rand_160
Genes (67): AMPD2 CYS1 MIMS1 STOML2 GPR37L1 G6PD NDUFA8 MKNK2 OR10K1 ATP11B PEX12 ANAPC11 BAZ1B SLC25A32 NPNT PPDPF CCZ1 ZFP57 ZCCHC24 CUX1 DES TMC5 NTF3 ASCL3 DENND4C VPS16 BTBD8 PEDS1-UBE2V1 TFAP2E ESF1 DIRAS2 NRSN2 AKAP13 LIN52 ZYX GAS1 KISS1R ASAH2 SLC35D4 BBLN RGL2 YPEL3 ARMS2 ZNF280A SPACA7 OR52N5 LRRTM1 ASIC1 C2orf69 NUMBL PITX3 EFNA1 DYSF ITGB7 GP6 TATDN3 PLP2 IMPG1 MYADM MYO6 SERINC2 NAP1L3 ATF5 MT1E BPNT2 TERB1 ACOT9

Column: pone.0138726.s006.xlsx-random_modules-rand_161
Genes (63): DUSP16 FAM3B TTC5 VPS54 TRIM15 KDM2B CNOT6 OR13F1 GAGE12B ADAD2 KRTAP13-3 CD59 NELL1 TLE4 ASH2L IKZF1 KLHL25 CATSPERQ PDSS1 EEF2 ERICH4 NCOA1 FPR1 KDM4E OR2T5 MAK16 WNT5A FBXO48 SLC17A4 DMRT2 VWA7 HAPSTR1 INHBB HLA-DOA VMA12 ZDHHC5 LTBP3 CNN1 AMPD1 ABCG5 MTERF2 PPP2R2A PICALM CNOT12 NRCAM MYH9 XRCC5 TCEAL7 TCERG1 DNAJC17 DNAJA1 SLC25A46 OGDH GYPB LYPD2 AP1S3 TAF1B RYR3 HYLS1 DCUN1D2 UPK3B ERP27 CELF1

Column: pone.0138726.s006.xlsx-random_modules-rand_162
Genes (62): CTAGE6 YARS1 LY6G6F ZBTB22 THAP4 MS4A18 IL7R HSPA13 DUSP21 NSA2 LRATD2 BEST3 DDIAS FAT2 LONRF1 PLAAT1 LST1 PM20D2 DOP1B KCNH8 FIBP ST3GAL4 QRFPR DERL3 RASGRP3 APOBR RCVRN ROR2 HACD4 COL24A1 PSMD14 OR8B8 CR1L UGT1A1 PRR20B ATP1A4 ZNF227 GAL3ST2 BEST1 ATF6B ADAMTSL1 PSMC2 CCL28 ALDH1A1 CERS2 PAQR9 MB21D2 ZNF280A GAGE12H YTHDF3 AP5S1 ZFPM2 H2AB2 KCNE1 RABIF CLASRP ANKRD31 PAG1 ARHGEF17 RASSF5 ANKRD27 FARP1

Column: pone.0138726.s006.xlsx-random_modules-rand_163
Genes (68): WDR82 SLC25A33 ELN SLC16A1 FOXI2 DAND5 HMX2 NRBP2 H2BW2 MAPKBP1 SUPT5H MTERF2 RNF223 LRRC31 CSE1L TUSC3 FOXP4 PRCC SMC1B ZFHX3 SMAD7 PPP4R3B BAZ1A GLT8D2 SOWAHA MEX3D NOL6 ASH1L GTF2H4 ANO10 PPP1CC WIF1 BPNT1 AKT1 SPOCK3 BYSL SYCP3 PHOX2A RYR1 GINM1 ANGPT2 CNMD OR2B8 SLC35F1 PCDHGB4 TSPAN7 SPRY2 DNAJC25-GNG10 CFC1B HSPA1A RPL35A DMGDH TEX15 TSPY8 RDH13 ACSM2A TANC2 PATL1 METRNL CTDSP2 IL20RB P4HA2 TBC1D31 MYO16 SPANXN3 NAT10 UBAP2L GFPT1

Column: pone.0138726.s006.xlsx-random_modules-rand_164
Genes (61): ZNF251 PEMT BCAP29 VSTM1 OTOF APMAP LCNL1 RAD50 ERRFI1 AGBL2 CTCF SERPINA11 TGOLN2 TMEM230 GRM3 IRX4 LHX1 SH3TC1 TAP1 FMNL3 CLN3 NUP54 OXCT1 UGGT2 POGK GPANK1 MEFV CHST2 HPS1 SRSF1 PPP2R5E RGS7 OTULIN NR5A2 FTO OR2H2 SMIM7 SWAP70 SLC9C2 AGER HLA-DPB1 MIA2 ARIH1 DLX4 IER3 TLR2 PBX2 PSMB8 CPTP PRKD3 PARG SLC27A3 WFDC11 NQO2 H2BW2 CAPZA1 SLC2A1 KCNJ12 DCAF4L1 NOTCH4 TEAD3

Column: pone.0138726.s006.xlsx-random_modules-rand_165
Genes (70): NSUN7 KRTAP6-1 ZNF587 NFATC2 RPS3 RBMX CSH1 CCDC22 DNAJB9 PCDHGA12 PFDN6 GOLGA8G IFNA16 FGD4 SLC44A4 PNRC1 SMC1B IRF2BP2 RIC8A H2AC8 HSFY1 SH3BP2 TRNP1 DFFB SLC25A29 OR6C76 FNDC8 LRRC14 CPEB1 ANG TMEM41B CAMKK2 OR52J3 FAM114A2 SDCBP2 CXorf66 TFEC AKR1C1 PPM1N TBC1D3C TAL1 FARSA ZNF549 STC2 NETO1 ZNF716 JTB RNF169 ENPP1 GNG3 ITGA10 ZNF581 LPCAT2 OR5AS1 AP2A1 ZNF410 CD58 CTNND1 ZNF189 STAB2 IGFBP1 GAPDHS GAP43 GPALPP1 TAS2R38 SPATC1 CASP3 FTH1 CXCR2 DNAJC7

Column: pone.0138726.s006.xlsx-random_modules-rand_166
Genes (73): SFXN2 CHST5 HINFP NLRP3 IFRD2 OR51G2 PSMA8 TCAP MLLT1 NDUFA1 ZNRF3 CASP3 BTRC FLNB ARHGEF5 LST1 NUCLEOLIN CCDC47 IPO7 LAMA1 UBE2C OR2H1 PRY SNAI2 BAAT ZC3H12B RPS18 MAP6 RBP3 USP17L7 CCDC18 PPP1R10 USP54 SPECC1L FAM156B UPF1 NT5C3B LSM2 KLHL22 KCTD19 APOL1 PPP1R18 UTP3 DOLK ASB9 DBP CYB561A3 AMMECR1 HMCN1 ARHGAP10 LHFPL1 ALMS1 TRPM3 HLCS MTHFD2L EFEMP1 TFPT ARRDC2 DYNLRB1 CLEC5A POLR1D SWSAP1 MT-ND2 NFKB2 SRXN1 DSCAM ATPAF1 CHI3L1 ASPM HOXB2 KCNG3 THOC2 CD300E

Column: pone.0138726.s006.xlsx-random_modules-rand_167
Genes (67): FETUB PIK3IP1 ZNF629 AXIN1 WFDC3 DUSP29 ITIH1 SLC26A11 PLCB2 BEND5 FGF3 AKAP3 OR2H2 WEE1 DNAJC21 RFC2 ENTPD1 NUDT18 RNF43 RBM5 PRSS54 CCL19 GLB1L OR2T6 KCNJ3 GP6 FABP2 EIF4A1 TMEM207 TRIQK HLA-DQB2 NCR3 WRN KLB PHPT1 WWC1 THUMPD2 SLC16A6 ZC3H11A AQP9 GABBR2 USF2 HSPA14 OR10D3 MT-CO2 NDUFB5 PSMA4 CD36 HLA-DPA1 MLX OR10R2 NFKBIL1 ZNF441 VAC14 NOTCH4 PEX6 CHRDL1 OR12D3 SLC33A2 CDH2 SAMM50 OR11A1 NOA1 ABHD14B SBF2 ACOT6 GPR101

Column: pone.0138726.s006.xlsx-random_modules-rand_168
Genes (62): EHMT2 TRAF1 PPP2R2B SIVA1 TMEM63C FAM229B PLEKHB2 DHRS9 TRAP1 MYL1 CDKL3 POLR2M PIGP FXYD3 ABCD1 TRPC4AP PIK3CA ZNF672 PPM1G SLC1A6 TNFRSF14 PIANP MAD2L1BP IFRD2 CBFA2T2 PRKCD H3C11 OR8H1 STRADB PTGR2 SGCD ELOA2 ZNF385A PABPC1L TGFB1 SLC41A3 ARID3C CDKN1B SMAD4 EXOG MRGPRX2 DCP2 MEFV LYG2 FOXF1 TBC1D24 KRTAP9-2 KCNH1 PPP1R14A TUBB4B STXBP5 NHLH2 PRTFDC1 TMEM229B DUSP3 TBCB PRLHR RABGGTA SNURF KCNK15 CYLC1 ADSS1

Column: pone.0138726.s006.xlsx-random_modules-rand_169
Genes (62): C18orf63 KLHL35 MTF2 GP6 HNF1A OR12D3 CHRAC1 ASPH SEC61B PALMD TPCN2 BCL2L2-PABPN1 UBD IMP3 SERINC1 CIAO3 PRDM12 NLRP2 TRIL AKR1B1 GPD2 DQX1 C10orf67 PSMB8 PPID VSTM4 ACSM1 SLC6A14 COL4A6 UHRF2 GTPBP1 USP20 MCHR1 RAB33B DDIAS GLE1 CAPN10 PRPF3 FGF6 ZKSCAN8 DHPS PPIL6 AIF1 LENG1 LEKR1 TNP1 USP9Y EIF4G2 NECAB3 RPS26 IRGQ HELB IGSF21 KLHL12 CAMLG TACR1 CRIP2 MT2A MPRIP TTC9B UNC13A KRT71

Column: pone.0138726.s006.xlsx-random_modules-rand_170
Genes (72): TM6SF1 RRP7A MED13 TMEM256 SORT1 KCNE5 SPRING1 RAB2B CAV3 DGKE SPHK1 TRPM7 LDLRAD4 SLC52A2 ZNF235 PAGE1 DHDDS PISD LEP MOCS3 PRPF38A FBXO46 CSNK1D RETREG2 ZMYM1 ARHGEF40 RASSF8 SLC30A6 RDM1 SPAG17 MRPS16 TLN1 DDR1 ITM2C SLC2A9 OSMR TAS2R40 CPQ ZNF705G AGAP4 TBC1D8B MYH9 TIMM8B FBXW11 GIMAP4 CCDC28B FITM2 PRR12 GHITM SRPK2 RRH SMARCC2 MED22 NRM C4orf51 TSEN34 HIGD2A CIBAR1 SLC49A3 ECI1 ZNF790 PLXND1 SDF2L1 TMEM170A NARS2 THAP7 NHLRC2 ACTL6B ATP2B1 SCNN1A SPATS2L SNX31

Column: pone.0138726.s006.xlsx-random_modules-rand_171
Genes (67): MSL2 SSR3 GPANK1 LHX5 KRTAP10-1 PDLIM4 VPS8 CLCA4 KTN1 GAL3ST1 TCL1B CMPK1 VSTM5 CALB2 TPRX1 STAT6 CLEC3A HELT DNAH8 YOD1 TTC1 SULT1B1 GNAI3 THEM6 C9orf40 GOLGA6L6 MTX3 IFRD2 MTOR NES RNASE8 C1QTNF12 TSN BET1L ANKRD13C ZNF729 SCUBE2 KCNE5 TCF19 OTX2 MYPOP SP9 OTUD4 CLDN20 XPNPEP3 LYG2 LTBP3 UBD OVOL2 UVRAG USP36 UBE2J2 CCDC38 SSRP1 LRRC23 LY6G5C OR8H3 SH2D1A TADA3 COG7 EIF2S3 IFNA21 HHIPL1 SLC37A1 LRSAM1 CTSE TRAPPC1

Column: pone.0138726.s006.xlsx-random_modules-rand_172
Genes (64): RFC4 ACBD4 SOX30 PRPS2 UHMK1 GPANK1 RDH14 CYP2J2 LRRC71 SYNGR2 TRAPPC4 OR2T10 PRR4 SLC2A2 C4A RTP4 CTAGE15 SCAMP3 CD248 TRMT44 SLC4A5 SAG JARID2 SZT2 TMEM108 INPP5B SGMS1 OSR2 DCST2 CRYBA1 MRPL30 CCDC89 CNST HOXD8 VSTM2L KLHL22 RLN1 RPGRIP1L ORAI3 PRR3 CSF2RA PLEKHA2 SLC16A6 PIH1D2 ZNF41 IQCF5 HIF3A ZFHX3 SCN1B UFL1 ARL5A HMGN4 OAZ2 MESP2 OR2AP1 ZC2HC1B EPB41L4A DAXX ST14 OR56A1 FOXS1 BLZF1 FBXL14 SCAF8

Column: pone.0138726.s006.xlsx-random_modules-rand_173
Genes (72): ATP2A3 CRTAP PSMB2 COPS5 UBE2Z CCDC160 BCL2L2-PABPN1 BTN3A2 SPARCL1 AKT3 WDR83 C18orf21 SLC16A4 SIRT6 TRPC3 DACT3 RGP1 ATF7IP2 ARB2A CR2 C1QL2 ANKFY1 TUBAL3 TULP2 NPY2R PIRT RUFY4 MGAM GRIK5 HLA-B L2HGDH APOC3 NFYA FGL1 CCDC8 FLT3 A2M GALNT11 ERI2 NLRP7 ZNF625 CFAP263 TRIM51G KRTAP9-8 UGT2B4 HMOX1 CXorf66 FGF12 ZNF714 GP6 MAPK1 ABRACL TMC1 OR2W1 SLC16A9 GDI1 POLR2M BRCC3 KCNJ13 TTC31 MAN1A1 ABCA5 LILRB2 CABP5 SEMA4A CSTB CYP2R1 RTL3 CCL22 REV3L BPIFB1 MRPL21

Column: pone.0138726.s006.xlsx-random_modules-rand_174
Genes (65): CD300C LY6G6D MOK TBL2 ARL16 PIK3CA CAPN13 CPSF7 OR13C3 RABAC1 CDNF GMPS DNM1L MSTN GPT2 KIR2DS4 TAF6L BCAT1 GOLGA8G PKD1L3 EGR1 SIK1 SYTL5 OLIG3 POLI B4GALNT1 GEMIN8 ACVR1C MBD3L1 CPT1C CLDN15 PEX11B RELL1 SLC39A4 SPACA4 GAS7 SUOX SLC25A36 DPP9 SH3BGRL3 ATP1A3 ANKIB1 COL27A1 NONO FGD1 DEFB123 APLN COLGALT2 CNOT8 LRP12 SP7 TRIM31 KRABD4 BUD31 ASIC4 REXO2 HRH4 BMP7 FBXO43 COL6A6 DSEL CHFR SAC3D1 CD83 IGFBP1

Column: pone.0138726.s006.xlsx-random_modules-rand_175
Genes (56): GARIN5B PPP1R1A PEBP1 SDR42E2 NNT EDIL3 ZDHHC5 HVCN1 ACTRT2 MGAT2 COL6A3 CNST PLAC1 CFAP263 F11R KRT74 TAP1 IL26 ASAP3 TAPBP ALDH5A1 OR2V1 PYROXD2 SPRYD3 AFAP1L2 POMT2 SLX4IP SPEF1 EPB42 ZNF808 HDGF ZFAND6 SLC2A4RG TRMT10B FLOT1 GPR101 SPATA31C2 OR11H6 ZNF124 MAP3K3 CC2D2B USP1 IFNA5 PCDHB11 SCGB2A1 RAD54L DEFB126 AMN1 OR2J1 BCHE OR1L4 FOXF2 TMEM238 PRR5 DEK TAS2R20

Column: pone.0138726.s006.xlsx-random_modules-rand_176
Genes (73): AXL UROD LRRC37A PTEN QSOX2 GPR17 SGSM2 MFHAS1 LTB4R2 SGO1 CHRM3 AFAP1L1 TRIM15 NLRP7 INSL6 CNTLN OR2J1 MSH6 SART3 MYBPC3 UNC5C FLYWCH2 HGFAC MT-ND3 SLC67A1 CASKIN2 VRTN OR2T6 NSD1 LILRB1 TNXB PRSS37 RSPH14 HOXA7 RNF217 HLA-DQB2 PPM1F GNG5B ERI1 C12orf42 SLC7A6 PI4KB TRA2A TRAF4 TMEM190 GREP1 TMEM161B FATE1 TMEM41A CD8B CHAF1B MAB21L3 SMTN ELF3 POU2AF2 H2AC8 TCOF1 SEC13 QTRT1 TEX261 ENTPD3 MSH5 DUSP18 NUTM2D PHB1 EPS8 SLC1A2 OR10G4 ALG6 OR51B6 EMC8 PSTPIP2 TRPT1

Column: pone.0138726.s006.xlsx-random_modules-rand_177
Genes (64): VPS11 ARHGEF18 OVCA2 ASH2L CLIC1 CYP4F11 CD101 VAPB ENAM DESI2 GSX1 RERE SLC26A9 FAM162A SRL CD200R1 BMPER PPEF1 ZNF714 N4BP2 DNAJC25 PDLIM1 LPL CATSPERB CDKN2B GPR78 HTN1 ARHGEF10L ANKRD34B CYP2D7 TPPP3 SPOCD1 PFN2 SLC2A14 ZNF512B PEX2 DBR1 EPS8L1 AAMP SPRY4 GTF2H4 NEU1 PKD1L2 VCF1 PHF6 MAPK1IP1L ZIM3 ENDOD1 PLOD1 MAGEA4 TMC4 MCEE CFAP144 SH3RF2 EFHD2 MICB KRT13 TRIM10 PCDHB8 ATP8B1 C4orf51 PSMB8 SLC25A48 ZNF783

Column: pone.0138726.s006.xlsx-random_modules-rand_178
Genes (61): MIGA2 GPR21 ZNF565 KRT20 C2orf15 EMP1 TBC1D9B LSG1 HELQ SNX17 KRT79 NYAP1 SPACA7 OR2B3 ANKRD40CL SMIM35 SLC6A13 CCDC197 CLP1 SH2D4A LCTL CCDC60 RPL36A LCP2 PLEKHM2 POLK KDM5A COMMD7 ETFB SRRM1 KCNJ13 HES4 PNLIPRP1 MZT2A PLEKHG7 C1orf198 TMSB10 PLCG1 MRPL23 LRRC14B CYB5R2 G6PC1 IBA57 ABCG2 DPF2 PI3 CKM TBCCD1 TSC22D1 PRAMEF17 EPS8L1 GALNT13 RGPD5 ZC3HAV1 IQCN DXO EXD2 NCEH1 C1orf105 C17orf75 MATN3

Column: pone.0138726.s006.xlsx-random_modules-rand_179
Genes (53): MAP2K7 NDUFS8 LACRT STEAP2 MTHFSD SNRNP40 FOXJ2 IL19 BMP5 REEP2 CASP14 ALOXE3 GLYATL2 TYROBP SPATA31E1 CTSS DDR1 SAPCD1 CLK1 GTF3C2 ZNF160 CA5A CENPF POTEE NOL12 RBM41 UBA6 ZDHHC21 HYOU1 KDM3B CDCP1 FOLR3 ZCWPW2 ADGB NYAP1 H2AC20 ETV5 FBXL19 COMMD5 UPK2 ITPKA RAB6A MMP7 MYO6 KLHL7 NCOA7 BCL7B SSBP2 ZWINT XPO4 RPGRIP1 SPINT1 RNF39

Column: pone.0138726.s006.xlsx-random_modules-rand_180
Genes (66): PTN ENSA SDF4 ZDHHC9 CHRNG GPRIN2 CHI3L1 LRRC42 OR1C1 REP15 MYG1 ILF3 GK2 KIFC1 TMEM65 CDIPT BANF2 MLKL ADM HOXA5 AP4M1 KRTCAP2 OR14A2 GRIA1 POLR1H ATP6V1D LCN2 ADGRE1 ACADS UQCRB ZSCAN10 CFAP96 SIRT5 OR10W1 WHR1 CBX4 ELK4 CEP68 MTSS2 OR4Q3 PRSS23 NOSTRIN RTL1 MYH2 GOT2 TSEN34 NGFR RABGEF1 SPIN3 CLDN3 DEFB105A H3C14 ATN1 ATP6V0A2 GP6 MAGI3 EGR4 CDSN KCNQ5 LY6G5B SPHK2 FGG DNAJC14 PTK7 SYCP2L DECR2

Column: pone.0138726.s006.xlsx-random_modules-rand_181
Genes (67): ZNF557 H1-0 NUDT21 ZSCAN18 SPANXN3 CENPN CTBP2 SPIC LRRC73 TRIM40 SPTY2D1 RPL15 GOLGA8A COPS5 VIL1 UBTFL1 USP9X BLOC1S6 DNAH2 S100A1 POTEE MZF1 L3HYPDH FNBP1 MRPS31 SCX GMFB CD8A CYP21A2 HYAL3 OR12D2 IHO1 LIN37 TMEM139 PNPT1 CDC34 EPB41L4B KRTAP5-4 SLC60A2 ESR2 ST3GAL5 XDH STAU1 NPPC INPPL1 DEFB107B FAM170A ESPN OSBPL9 IPPK NLE1 TMEM201 TFRC RPS6KB1 TMEM218 NCS1 VTI1A H2BW2 GYPC TRIM39 LPL EML5 BCCIP ABI3 CTPS1 KLHL24 C1QTNF12

Column: pone.0138726.s006.xlsx-random_modules-rand_182
Genes (66): ABHD3 TNFRSF13C TEKT1 ADSS2 SMURF2 OR6K3 TMEM88 NYNRIN CSMD2 RDX COQ9 MAGEB18 HLA-B CNNM3 SNRNP25 NKX2-8 ELOVL6 LAMTOR4 ARHGAP9 TRIM65 ETF1 GCG DNHD1 MTMR1 ZNF831 CAMP TIMM44 ATP5MG KIR2DL3 ZFTRAF1 TMEM184A PHACTR2 PIN1 THAP4 OR2T10 BEX4 UBTD2 PPM1G SCGB1A1 OR5T2 BBS5 CNTNAP1 API5 NUP62CL GYPA A1BG OR8J2 OR52K1 RBM15B FKBP1A PLA2G2C FSD1 TOP3A RPP21 MELTF PROSER2 BACH2 ADGRE1 TOR4A KLHL27 PRMT1 ENOSF1 USP35 GPR161 CYP2J2 WNT3A

Column: pone.0138726.s006.xlsx-random_modules-rand_183
Genes (68): NDST3 AKIRIN2 RAB8B TMEM198 POP4 GLS2 CMTM1 TARM1 SMARCC2 TREX1 SLC27A4 CAPS CSF2RA SMAD4 ALDH8A1 TMEM123 GFM2 SHOX TSPO PTRH2 JAGN1 C17orf75 LRRC49 HEATR5A GRIK4 FRG1 DOCK11 TAOK2 MGA HLA-B PRKAA2 NCR1 TPBGL LST1 C2CD2 ARHGAP22 TNFRSF4 HTR1B EEA1 ZNF79 CLK1 IFI6 DNAH3 DNA2 CDK19 IFITM5 MIPOL1 ZNF679 DRC7 VMA12 LOXL1 CFAP97 ZNF48 TAS2R9 NKX2-2 ADAM2 MAT2A LRRC30 CCN6 SEC23IP IAH1 MIF STEAP1 CERS6 MAU2 KLF9 GPR19 SACK1H

Column: pone.0138726.s006.xlsx-random_modules-rand_184
Genes (70): TPRG1L IP6K1 NCOA6 MT1M CD177 CC2D2B AHNAK2 SPATA6 DMP1 C20orf202 OAS2 ZRANB1 FAM25G P2RY12 QSOX2 RANBP1 CTSG SLC35A3 NR2F1 CIB4 RGL4 HNRNPLL OVCH2 ANKRD20A1 HLA-C PRAC2 WDR83 GREB1L DYNC1I1 ZBTB42 SFTA2 FGF7 GSS PRR30 CFAP74 CFAP44 RFC1 FANK1 LCE3C DCSTAMP EVA1C BAZ1B ABHD5 MAPDA CROCC ADAM29 RHBDL1 FGF20 WNT10A SDCBP NDOR1 HGSNAT PDE6B KCTD2 HLA-DMB PTPRN2 PTBP1 DBNDD1 GSG1 ABCB1 SUCNR1 PATL1 UBR1 ANAPC2 PLA2G5 WDR46 ARK2N WDFY4 PHTF2 TAS2R20

Column: pone.0138726.s006.xlsx-random_modules-rand_185
Genes (65): TBC1D7 SCAMP1 RIC8A PDE10A AMER1 NCCRP1 SORBS2 OR2W1 SIGLEC1 SLC16A3 PIK3C2G RIMS4 DEFB105B CDC45 POU5F1B OSCAR LZTS1 KRT26 GPAT4 HLA-DPA1 SLC35G5 OR2J1 ANKRA2 RPP21 FRRS1 SLC31A2 NPPB DYNLT2B RERE KYNU KCNMB3 LNPEP TTYH3 SPHK2 OR4D11 STRC CDX4 CGN CALY AFMID MCM3 ODAM TMEM184C ZNF552 PCSK4 TCERG1 TSC22D4 TARM1 ACBD7 TADA2B GPSM3 EHD3 NHLH2 RNF182 ST6GALNAC4 KLK4 EPS8L1 CAMKK2 CPT2 CHURC1-FNTB NRGN GADD45GIP1 PPFIA1 SERPINA12 SLC47A2

Column: pone.0138726.s006.xlsx-random_modules-rand_186
Genes (66): NDUFAF3 RIMBP3 SH3BP2 TM9SF2 HLA-DQA2 MPP1 CD37 CCDC69 OCEL1 ZNF490 CDC42EP2 CSNK1A1 USP54 NFKBID FBXO7 SNAP23 SS18L1 ZNF222 HEXD CNN1 ETS1 AMER3 MRPL12 IGF2 HNRNPUL1 OR4F3 PARP16 LRRC27 SAMD7 BCAR3 PRLH FMN1 SHISA7 PRAMEF18 CLDN8 FCHO1 PECR UBL4A PRRG4 OR4K14 NACA2 TMEM160 GBA3 SSUH2 SERPINI2 CLEC4G BCLAF3 IWS1 SAMD11 ALKBH8 ADGRV1 PDHA2 ATRIP FLT3 PTPRE ZNRF1 BPIFA3 GABBR2 TXNL4B HGH1 PYROXD1 SALL3 SOWAHC CACFD1 HORMAD1 CAPSL

Column: pone.0138726.s006.xlsx-random_modules-rand_187
Genes (68): RPS6KA5 MRPL36 C2orf69 CLDN25 CANT1 ACSF2 RPP21 HLA-G PAK6 VSTM1 NYAP1 VAX1 ASF1B KCNV2 SFTA2 ST6GALNAC3 OR2D2 KL PLAG1 VN1R5 POU1F1 EEF1A1 EMSY C9orf43 PPFIBP2 BUB1B STAT5B KRTAP4-2 TMEM267 ZNF20 LRRC73 LYVE1 ESYT1 TMEM181 IL15RA PAK4 TEKT4 IL13 SCAND1 CYP11B1 PRIM1 FOXF1 PIERCE1 RECQL4 MTNR1B SLC12A6 LILRA6 SLC39A13 MLX RARS1 ZER1 SLC35G3 PNLIPRP2 FOXB1 TFF1 OR52P1 CREB1 PCDHA1 HMCES SIGLEC14 SLC4A3 NR3C1 KRTAP26-1 LCT RPS18 NLRP11 POGK CLIC1

Column: pone.0138726.s006.xlsx-random_modules-rand_188
Genes (66): RORC LIN28B FBXO5 PLCZ1 PLAUR MADD SUMO1 OR2B3 ERICH6 ZC3H8 UGT2B28 CFAP47 NAIP KDR RFPL3 POM121L12 NUDT22 CRIPT OR5V1 ZNF709 HNRNPU VHL GPX1 SEMA4G FKBP10 PRAC2 OR52N4 DPH5 TBP PIAS1 GRIK3 C4A PPP2R2C CPT1C BLTP1 CDKN2B MAST2 EGFL8 SLC39A6 ARMCX6 GNB4 ATG13 POMT2 REG1B VSIG2 PYDC2 LMCD1 CPXM1 AKAP14 SP7 NEDD4 BRSK1 TMEM39B SPINT1 PFDN6 KCNA7 SFTA2 B4GALT1 TMEM260 HLA-DMB DLX4 TMEM82 VSX2 CUL5 CSF3R INSYN2B

Column: pone.0138726.s006.xlsx-random_modules-rand_189
Genes (65): URGCP ASZ1 RAB2A SPP1 EOGT WDR86 B3GALT4 ZSCAN20 ARHGAP42 AURKC C6orf15 ARHGAP31 AADAT SLC25A48 RAD1 SERPINA1 PIP5KL1 AP3M1 RPS4Y1 GPIHBP1 PES1 RPS6KB2 STX3 KCNIP2 FNDC3A NOP53 MRPL42 BAG6 MRPL45 GBP6 TLE1 WRAP53 CKAP5 VEZF1 NXF2 ZBTB38 GGNBP2 PNMA6A ALOXE3 CYP4F12 NEUROD1 DDX39B DGKB CPLX2 MDM4 APOM CFAP65 PAFAH1B3 CHAF1A CFHR1 KPNA5 CARD18 HBM TMEM63A FSCN1 DNAJC25-GNG10 BDKRB2 TSPY10 ZXDC CDC42EP5 LSM6 TSPAN13 FNTA BLVRA SLC26A1

Column: pone.0138726.s006.xlsx-random_modules-rand_190
Genes (60): LSM4 KCNQ3 FAN1 GP6 KCNK15 CCL3L3 BICDL2 PCM1 GMIP ACTRT3 TMEM233 TERF1 HLA-DRB4 PTK2 SPANXN2 APPL1 MICAL1 TRIM15 COLEC12 CCDC121 KIR3DL2 CPSF1 ASCC1 SPIRE1 ETV4 AQP3 AHCYL2 SMNDC1 HFE RXRA TGM7 NDUFB6 PILRB LIPH BAG6 NEMP1 NIP7 ASB4 OCA2 DOK4 BNC1 EPS8L1 ELOVL2 TSPY8 GZMM FBXO15 CLC ARPP19 STUM GCNT3 ACOT2 MRPS9 SARM1 WRAP73 PDIA2 SERPINF2 PIGW TMEM267 LCE1E SPINK2

Column: pone.0138726.s006.xlsx-random_modules-rand_191
Genes (65): PCNA H2AZ1 OR13C9 SRSF11 CKAP5 ADCYAP1 SPATA45 FLVCR2 DCAF4L1 AHNAK COX7C LAMTOR5 FGD4 RBM4 LRRC70 CLEC11A B3GNT4 LRRC10B COG2 SPATA25 OR7G2 AGER MFNG GPR45 CCL26 TP53TG3B SLC6A16 FMN1 SELENON TMEM233 POLR3B IFITM1 UGT1A10 GPR179 ECT2L EPHA2 E4F1 HEYL C1QTNF4 LAMC2 MTCL2 PRIMA1 IFT172 TRIM10 KEL CHD4 OR5V1 STOML2 UCHL3 DAND5 VARS1 ABTB3 NFKBIL1 DDT IREB2 BTG3 CDIPT LENG1 BST2 MAGI2 KRT222 ZNF23 POLR2M GDF5 ZNF609

Column: pone.0138726.s006.xlsx-random_modules-rand_192
Genes (64): IFT25 B3GNT7 SNX24 ERMP1 MTA1 OR6N1 PNP ATP5IF1 GPR108 C8orf34 DUT FAM135A TMEM185A ENO3 SLITRK2 HSP90B1 KANSL3 PRR9 CTDSPL2 MTREX RAPGEF1 MICOS13 CLOCK SYT1 IL32 OR51T1 IQCE TBC1D13 CASP9 TAS2R50 RALGPS1 NT5E UQCRFS1 DDX51 HYAL2 YES1 PSG2 FBXO48 GP6 BOLA1 GRAMD1C ZNF699 STOML2 PLEKHF1 WASHC3 PSMB1 HSPA1A CYP21A2 TRPC3 TADA2A CRYBA1 FAM50A GSTT2B EXOSC4 DDX31 HHEX RAPGEF6 ESCO1 ZNF396 EIF2AK1 TAS2R3 MUL1 LAIR1 LDLRAD3

Column: pone.0138726.s006.xlsx-random_modules-rand_193
Genes (65): TNS4 PIEZO2 PCDHA3 COL6A5 CRK ZKSCAN3 ACKR3 OR8B12 TMEM187 PCYOX1 TMT1A JAM3 TMEM185B NPY1R TMEM132C RBFOX3 FAM169A RRS1 ZIC2 AGER ZNF804B DDX59 SRGAP2C BCL7A GIT1 SECISBP2 SH2D2A BBS9 SPHK2 STAT1 GGT5 GPR179 CRYBG2 MTX1 AOAH CDK5RAP3 TRIM49B SGK1 FCN1 NADK2 LCE2D TFPT FBXO33 LRRTM4 PPT2 CFH PGP MC5R LRRC7 LDB2 PRKAA1 KRTAP29-1 TANGO6 CFI KRABD1 HERC3 ZNF99 LSMEM2 B3GALNT1 ZNF674 OLR1 OR12D1 SLC17A5 LHPP DRC12
